Paper: PMC5773073
Source: Rummagene, which extracts columns of genes from supplementary tables. Genes are given as human symbols even where the study used another organism, and not in the table's order.

Column: 12953_2017_Article_130.nxml--Abbreviation
Caption: proteomics approach was used to determine the differential expression of proteins at 8 and 2**4**  List of proteins identified by MALDI-TOF MS analysis – 300 nM 24 hTreat(24 h)ANXA1HSP7CTPM4YWHAEANXA5GRP78GAPDH
Genes (6): ANXA1, ANXA5, GAPDH, HSPA5, TPM4, YWHAE
